Paper: PMC9605067
Source: Rummagene, which extracts columns of genes from supplementary tables. Genes are given as human symbols even where the study used another organism, and not in the table's order.

Column: jcm-11-06145.nxml--Target
Caption: In the past few years, numerous systemic (**Table 1**)  Emerging Systemic AgentsIL-4RaIL-13IL-33TSLPOX40IL-31RaIL-17AS1PR 1/4/5JAK 1/2JAK1PDE4
Genes (6): IL13, IL17A, JAK1, PDE4A, TNFRSF4, TSLP
